Gene lists read by software from the paper's tables and supplementary files (Rummagene). Names were converted to human gene symbols, whatever the organism studied; row order is not kept.

Genes (59): ACADVL ADGRE1 ADGRE3 ARL11 CCR1 CD2 CD48 CD68 CFB CFP CHCHD2 CHIT1 CTSC CXCL8 CYP2A13 FCGR2B FCN3 GPR84 GPSM3 HCK HK3 IFI27 IGSF6 IL10 IL18 IL1B ITGAM KPNA4 LBP LILRB1 LILRB2 LILRB3 MMP3 MUC1 MX2 NCF1 NCF2 NFATC2 NFE2 OLFM4 PABPN1L PRSS22 PTK2 PTTG1IP PYDC1 RUBCNL SCO2 SFTPB SFTPC SLC11A1 SLC11A2 SLC7A3 SNX10 TGM3 TREM1 TREML2 UGDH VNN1 VNN2
Column: 43141_2021_235_MOESM1_ESM.docx-0-Table_S1_Presents_the_101_overlapped_DEGs_ODEG_100_up-regulated_and_1_down-regulated_the_gene_4
Caption: be observed that the normalization process controlled the variation between the population’s replicates (Fig **S1**)  Additional file 1: Fig S1. (a) Boxplot of GSE15441 data preprocessing before and after normalization. (b) Boxplot of GSE15020 data preprocessing before and after normalization. Blue and grey boxes refer to E. coli infected and healthy mammary tissue samples. Fig S2. Hierarchical clustering of DEGs in (a) teat cistern, (b) gland cistern, (c) lobuloalveolar, and (d) Furstenberg’s rosette. Fig S3. (a) The histogram of the category of enriched GO BP terms for the 101 ODEGs. (b) The histogram of the category of enriched KEGG pathways for the 101 Overlapping Differentially Express Genes (ODEGs). The horizontal axis represents the number of genes, and the vertical axis represents terms. The color bar means changes of significance. Fig S4. PPI network of Overlapping Differentially Express Genes (ODEGs). Table S1. Presents the 101 overlapped DEGs (ODEG; 100 up-regulated and 1 down-regulated the gene). Table S2. Enriched GO BPs for 101 ODEGs. Table S3. List of searched miRNAs from the miRTarBase database. Table S4. List of searched TFs from WebGestalt. Table S5. Copy Number Variants (CNVs) of CTSC, IL10, IL8, and IL18. Table S6. Single nucleotide polymorphisms (SNPs) of CTSC, IL10, IL8, and IL18

Genes (7): CCR1 CFB CTSC CXCL8 IL10 IL18 LBP
Column: 43141_2021_235_MOESM1_ESM.docx-2-Table_S3_List_of_searched_miRNAs_from_the_miRTarBase_database

Genes (5): ETS2 JUN LEF1 TF TRIM63
Column: 43141_2021_235_MOESM1_ESM.docx-3-Table_S4_List_of_searched_TFs_from_WebGestalt

Paper: PMC8511192
